Paper: PMC10784456
Gene lists read by software from the paper's tables and supplementary files (Rummagene). Names were converted to human gene symbols, whatever the organism studied; row order is not kept.

Column: 41419_2024_6421_MOESM5_ESM.xlsx-co-exp-TOP200-Table_S4_The_co-expression_gene_list_of_FBXO5_in_TCGA_colon_cancer_tissues
Caption: results showed that while treatment with thapsigargin induced expression of well-known ER stress markers, ATF**4**  Supplementary Table4
Genes (179): ACTL6A, ANLN, ARHGAP11A, ASF1B, ASPM, ATAD2, ATAD5, AUNIP, BARD1, BLM, BRCA1, BRCA2, BRIP1, BUB1, BUB1B, CASP8AP2, CCNA2, CCNB1, CCNB2, CCNC, CCNE2, CCNF, CDC25A, CDC40, CDC5L, CDC6, CDCA4, CDCA5, CDCA8, CDK1, CDK2, CDKN3, CENPA, CENPI, CENPL, CENPN, CENPO, CENPQ, CEP55, CEP78, CHEK1, CKAP2, CKAP2L, CNOT9, DBF4, DDIAS, DEK, DEPDC1, DEPDC1B, DIAPH3, DLGAP5, DNA2, DNAJC1, DSCC1, DTL, E2F2, E2F7, ECT2, ERCC6L, EXO1, EZH2, FAM111B, FANCB, FANCD2, FANCI, FIGNL1, GINS1, GINS3, GMNN, GSTCD, GTSE1, HASPIN, HAT1, HAUS6, HBS1L, HELLS, HJURP, HMMR, HSPA14, IARS1, KATNA1, KIF11, KIF15, KIF18A, KIF20A, KIF23, KIF2A, KIF2C, KIF4A, KIF4B, KIFC1, KNL1, KNSTRN, KPNA2, LIN9, MAD2L1, MASTL, MCM10, MCM2, MCM3, MCM4, MCM6, MCM7, MCMBP, MELK, MSH2, MSH6, MTBP, MTFR2, NAA50, NCAPD3, NCAPG, NEIL3, NEK2, NUDT21, NUF2, NUP43, NUSAP1, OIP5, ORC1, ORC6, PBXIP1, PEX5, PLK4, POLA2, POLE2, POLQ, POLR2H, PPIL1, PRC1, PRIM1, PRIM2, PRR11, RAD18, RAD51, RAD51AP1, RAD54L, RFC3, RFC4, RFC5, RFWD3, RMI1, RPL7L1, RRM1, SGO1, SGO2, SHCBP1, SHPRH, SKA2, SKA3, SKP2, SMC2, SMC4, SPDL1, SRSF1, SRSF10, SRSF3, SRSF7, STIL, SUV39H2, SYNCRIP, TBC1D31, TBP, TCF19, TCP1, TFAM, TMPO, TOP2A, TOPBP1, TPX2, TRA2B, TRIP13, USP1, VTA1, XPO1, XRCC2, ZNF367, ZUP1, ZWINT

Column: 41419_2024_6421_MOESM2_ESM.xlsx-GSE41666up-Table_S1_The_list_of_TG-upregulated_genes
Caption: in the progression of endoplasmic reticulum (ER) stress, we compared the expression profiles of HCT**1**  Supplementary Table1
Genes (335): ABCC3, ABHD4, ABLIM3, ACSS2, ADAM17, ADGRG1, ADM2, AKR1B10, AKR1C3, ALOX12B, ALPK1, AMT, ANKRD24, ARC, ARFGAP3, ARG2, ARHGEF2, ARRDC3, ARRDC4, ATF3, ATOSB, ATP2C2, BEGAIN, BEX2, BEX4, BHLHE40, BLOC1S2, BLVRB, BMERB1, BRSK1, BTC, BTG1, C1orf116, C1orf122, CADPS2, CAVIN3, CCDC171, CCL20, CCNP, CD34, CD55, CD68, CDCP1, CDH1, CDH15, CDK2AP2, CDK5RAP3, CDKN1A, CDKN2B, CEBPD, CELSR3, CERCAM, CLBA1, CLCN3, CLDN15, CLDN7, CLGN, CLHC1, CLIP4, COL7A1, CRACR2B, CRELD1, CRELD2, CSRNP1, CTAGE6, CTHRC1, CTSL, CXCL1, CXCL2, CXCL8, CYP2R1, CYP4B1, CYP4F11, CYP4F12, CYP4F2, DDIT3, DDIT4, DERL2, DNAJB11, DNAJB9, DNAJC10, DUSP1, DUSP5, DYSF, EDEM1, EDEM2, EID3, EIF2AK3, ELL2, EML2, ENTPD7, ERLEC1, ERO1B, ESRP1, EVI5L, EXOC6B, FAM110C, FBXO16, FBXO32, FGF19, FGFBP1, FICD, FLNB, FNDC3B, FOSB, FOXA1, FXYD4, FYN, GADD45A, GADD45G, GCLC, GCLM, GDF15, GEM, GFPT1, GLIS3, GLRX, GMPPA, GOLGA8S, GOLGB1, GOLT1A, GPAT3, GPR108, GRAMD1B, GTPBP2, H2BC5, HAVCR2, HBEGF, HERPUD1, HEY1, HID1, HKDC1, HMGCS1, HMOX1, HSPA13, HSPA5, HYOU1, ICA1, IDH1, IER3, IFFO1, IFI35, IFIT2, IFRD1, IL20RB, IL23A, IL32, INAVA, IRAK2, IRF1, IRF7, ISG20, JOSD1, JUN, KLHL29, KLHL35, KMT5B, KRT16, KRT7, KRT80, LAMB2, LAMB3, LAMC2, LAMP3, LARP6, LAT2, LCN2, LDLR, LIPG, LRRC41, LRRC49, LURAP1L, LYPD6B, MAFF, MAFG, MANF, MAP1B, MAP1LC3B, MGLL, MIA2, MICAL2, MILR1, MOB3C, MOCOS, MPL, MSMO1, MXD1, MYDGF, MYO5A, N4BP2L2, NANS, NDRG1, NFE2L1, NFIL3, NFKB2, NFKBIA, NFKBIZ, NIBAN1, NINJ1, NIT1, NMRK1, NR4A2, NRP1, NT5E, NUCB2, NUPR1, NXPE3, OCIAD2, OLAH, ORAI1, OS9, OSGIN1, PABPC1L, PADI4, PANX2, PDE2A, PEAR1, PHLDA2, PIP5KL1, PLA2G4C, PLAU, PLAUR, PLEKHF1, PLTP, POLD4, PPIL6, PPM1M, PPP1R15A, PPP1R37, PRAMEF14, PRPH, PRSS16, PSAP, PTK6, PTPDC1, PTPRM, RBCK1, RELB, REPS2, RGS16, RUSC2, SC5D, SDC4, SDSL, SEC11C, SEC24D, SELENOM, SELENOS, SEMA4B, SEPHS2, SERF2, SERPINB8, SERPINE1, SEZ6L2, SH3KBP1, SH3TC1, SHC4, SIL1, SLC10A7, SLC22A15, SLC2A3, SLC35F6, SLC3A2, SLC50A1, SLC67A1, SLC6A9, SLC7A11, SLC9A1, SLFN5, SMIM14, SMOX, SMPDL3B, SNCG, SP140, SPACA9, SPATA17, SPRR2D, SPRR2F, SPX, SQSTM1, SRPRB, SRXN1, SSR3, SSR4, ST6GALNAC4, STARD4, STC2, STX5, SUN3, SWI5, SYVN1, TFE3, THSD4, TIMP1, TINF2, TM4SF19, TMC4, TMED9, TMEM114, TMEM125, TMEM127, TMEM39A, TMEM41B, TMEM45A, TMEM79, TMEM91, TMIE, TNFAIP3, TNFRSF10B, TPTE2, TRIB3, TRIM16, TRIM39, TRPC1, TSPAN31, TXNRD1, U2AF1L4, UFM1, UPP1, VEGFA, VGF, VPS9D1, WARS1, WDR45, WFS1, WHR1, WIPI1, ZC3H12A, ZCWPW1, ZFAND2A, ZFP36, ZHX2, ZNF621, ZNF697, ZSWIM8

Column: 41419_2024_6421_MOESM4_ESM.xlsx-Sheet1-Table_S3_The_list_of_F-box_family_member_differential_genes_after_TG_treatment
Caption: family proteins, significant downregulation of FBXO5 and FBXL2, and significant upregulation of FBXO16 and FBXO**3**  Supplementary Table3
Genes (60): FBXL12, FBXL13, FBXL14, FBXL15, FBXL16, FBXL18, FBXL19, FBXL2, FBXL20, FBXL22, FBXL3, FBXL4, FBXL5, FBXL6, FBXL7, FBXL8, FBXO11, FBXO15, FBXO16, FBXO17, FBXO2, FBXO21, FBXO22, FBXO24, FBXO25, FBXO27, FBXO28, FBXO3, FBXO30, FBXO31, FBXO32, FBXO33, FBXO34, FBXO36, FBXO38, FBXO39, FBXO4, FBXO40, FBXO41, FBXO42, FBXO43, FBXO44, FBXO45, FBXO46, FBXO47, FBXO48, FBXO5, FBXO6, FBXO7, FBXO8, FBXO9, FBXW10, FBXW11, FBXW12, FBXW2, FBXW4, FBXW5, FBXW7, FBXW8, FBXW9

Column: 41419_2024_6421_MOESM6_ESM.xlsx-P96-Table_S5_The_gene_list_of_potential_FBXO5_upstream_regulator
Caption: To understand the mechanism behind FBXO**5**  Supplementary Table5
Genes (96): ANLN, ASF1B, ASPM, ATAD2, ATAD5, AUNIP, BARD1, BLM, BUB1, BUB1B, CCNA2, CCNB1, CCNE2, CCNF, CDC25A, CDCA4, CDCA5, CDCA8, CDK1, CDK2, CDKN3, CENPA, CENPI, CENPO, CENPQ, CKAP2, DDIAS, DEPDC1, DEPDC1B, DIAPH3, DLGAP5, DNA2, DSCC1, DTL, E2F2, ERCC6L, EXO1, FAM111B, FANCB, FANCI, GMNN, HASPIN, HAUS6, HELLS, HJURP, KIF11, KIF15, KIF18A, KIF20A, KIF23, KIFC1, KPNA2, LIN9, MAD2L1, MCM10, MCM2, MCM3, MCM4, MCM6, MCM7, MCMBP, MELK, MSH2, MSH6, MTBP, NCAPD3, NCAPG, NEIL3, NEK2, NUF2, OIP5, PLK4, POLA2, POLE2, POLQ, PRC1, PRIM1, PRIM2, RAD51AP1, RAD54L, RFC3, RFC4, RFC5, RRM1, SGO2, SKA3, SKP2, SMC2, SMC4, SRSF7, STIL, TMPO, TOP2A, TPX2, TRIP13, ZWINT

Column: 41419_2024_6421_MOESM7_ESM.xlsx-Sheet1-Table_S6_The_list_of_F-box_family_member_differential_genes_in_GSE62321_dataset
Caption: of FBXO5 mRNA in COAD tumor tissues in both the TCGA database and the GSE**6**  Supplementary Table6
Genes (38): FBXL12, FBXL16, FBXL17, FBXL18, FBXL19, FBXL20, FBXL3, FBXL4, FBXL6, FBXO10, FBXO15, FBXO16, FBXO22, FBXO24, FBXO25, FBXO27, FBXO3, FBXO30, FBXO31, FBXO32, FBXO33, FBXO36, FBXO38, FBXO4, FBXO40, FBXO41, FBXO43, FBXO44, FBXO45, FBXO5, FBXO6, FBXO7, FBXO8, FBXO9, FBXW2, FBXW5, FBXW7, FBXW9

Column: 41419_2024_6421_MOESM3_ESM.xlsx-GSE41666Down-Table_S2_The_list_of_TG-downregulated_genes
Caption: using data from GSE41666 (Fig. 1A). Using a threshold of p < 0.001 and |log**2**  Supplementary Table2
Genes (481): ABCB10, ACP7, ADAM19, ADGRF1, AK4, ALDH1A3, AMDHD2, ANKLE1, ANLN, AP1S3, ARHGAP11B, ARHGAP18, ARHGDIB, ARHGEF39, ARID5B, ASF1B, ASPM, ASRGL1, ATAD2, ATAD5, ATP11C, ATP5MC3, ATP6V1C1, AUNIP, AURKA, AURKB, AXIN2, BARD1, BCOR, BDNF, BIRC5, BLM, BLOC1S1, BMP4, BMP6, BOP1, BRI3BP, BUB1, BUB1B, C18orf54, C1QL4, CA2, CARD10, CBX1, CBX2, CCDC34, CCDC77, CCNA2, CCNB1, CCNE2, CCNF, CD320, CDC25A, CDC7, CDCA2, CDCA3, CDCA4, CDCA5, CDCA7, CDCA8, CDK1, CDK2, CDKN3, CDT1, CENPA, CENPC, CENPE, CENPF, CENPI, CENPK, CENPM, CENPO, CENPP, CENPQ, CENPU, CENPW, CGN, CGNL1, CHAF1A, CHAF1B, CIP2A, CITED4, CKAP2, CKB, CKMT1A, CKMT1B, CLPSL2, COLGALT1, CPOX, CPSF6, CRABP2, CRYZ, CTNNAL1, CTSC, CTSV, CTXN1, CYP24A1, CYP4F22, DACT3, DCK, DDAH1, DDIAS, DDN, DDX46, DEPDC1, DEPDC1B, DHFR2, DHRS3, DIAPH3, DIPK1B, DKK1, DLGAP5, DNA2, DNAAF3, DONSON, DSCC1, DSN1, DTL, DTYMK, DUT, DYNC2I2, E2F2, E2F8, EHMT2, ELFN2, EME1, ENC1, ERCC6L, ESAM, ESCO2, ESPL1, EXO1, FAABTP, FAM111B, FAM161A, FAM216A, FAM81A, FANCA, FANCB, FANCI, FBLN1, FBXL2, FBXO5, FEN1, FGFR3, FHOD3, FOXM1, FOXN3, FPR1, FZD4, GAL, GALK1, GALNT11, GALNT18, GAS6, GASK1B, GATA2, GGH, GINS2, GINS4, GLB1L2, GLI2, GMNN, GNAI1, GOLM1, GPD2, GPR150, GRB14, H2AX, HAS3, HASPIN, HAUS6, HAUS7, HCFC1R1, HELLS, HIBCH, HJURP, HMGA2, HMGB3, HOXB8, HPCAL4, HPF1, HS3ST1, HS6ST2, HSPA1B, HSPA4L, HSPH1, ID2, ID3, IER5L, IGF2BP3, IL17RB, INCENP, ITGB3BP, ITPRID2, JAG2, JPH1, KCNMB4, KCNS3, KIF11, KIF14, KIF15, KIF18A, KIF20A, KIF20B, KIF23, KIFC1, KITLG, KLHL13, KLRC2, KNTC1, KPNA2, KPNA3, KREMEN2, LIG1, LIMCH1, LIMK2, LIN9, LMNB1, LRP3, LRR1, LRRC26, LRRCC1, LY6E, MAD2L1, MALL, MAOB, MARCKSL1, MCM10, MCM2, MCM3, MCM4, MCM5, MCM6, MCM7, MCMBP, MCOLN2, MELK, METRN, MEX3D, MIMS2, MIS18A, MIS18BP1, MLLT11, MMP11, MMS22L, MND1, MNS1, MRAP2, MRPS34, MSH2, MSH6, MTARC1, MTBP, MTSS1, MTUS1, MXD3, MYB, MYL9, MYO19, NAA38, NASP, NCAPD2, NCAPD3, NCAPG, NCAPG2, NCAPH, NDC80, NECTIN3, NEIL3, NEK2, NET1, NFIA, NME4, NMU, NOP56, NOTCH3, NPAT, NR2F1, NR2F2, NRARP, NREP, NRGN, NRIP1, NTHL1, NUDT1, NUF2, NUP188, NUP93, OAS3, ODAD2, OIP5, OSGEPL1, PABIR2, PARD6G, PARPBP, PBK, PCDH7, PCNA, PCOLCE2, PCYOX1L, PDE4B, PDP1, PDSS1, PEG10, PFAS, PGF, PHLPP2, PIMREG, PKIA, PKMYT1, PLA2G7, PLCE1, PLK4, PM20D2, PODXL, POLA1, POLA2, POLD1, POLE, POLE2, POLQ, POLR3K, PPIH, PPP2R5D, PPT1, PRADC1, PRAME, PRC1, PRIM1, PRIM2, PRKACB, PRMT7, PRPF38A, PRPS2, PRSS35, PRTN3, PSRC1, PTGFRN, PTMA, PTPRU, PWWP3B, PXYLP1, RAB26, RAB29, RAB40B, RAC3, RACGAP1, RAD51AP1, RAD51C, RAD54B, RAD54L, RANBP1, RAPGEF5, RBM24, RBP7, RDM1, RECQL4, REEP1, RFC2, RFC3, RFC4, RFC5, RGCC, RGS2, RHOBTB3, RMI2, RNF208, RNF213, RNF43, RPA1, RPP25, RRM1, RRM2, RRP1B, S100A4, S1PR5, SAC3D1, SACK1D, SAMD1, SAP30, SAPCD2, SCD5, SEMA3A, SEPTIN3, SESTD1, SGK1, SGO2, SHMT1, SHPK, SKA3, SKP2, SLBP, SLC16A10, SLC1A3, SLC27A5, SLC29A1, SLC35G1, SLC38A10, SLC39A10, SLC39A8, SLC7A2, SLF1, SMARCD2, SMC2, SMC4, SMC6, SNRNP25, SNRPD1, SNTB2, SORL1, SOX4, SOX9, SPAG5, SPC25, SPR, SRPX, SRSF7, ST3GAL5, ST3GAL6, STIL, STMN1, STOM, SYNE2, TACC3, TAF5, TAMM41, TARDBP, TBC1D2B, TBC1D4, TBCD, TCF7L2, TCIRG1, TESC, TFDP1, TGFBR3, TGM2, TIMP2, TIPE1, TIPIN, TK1, TMEM106C, TMEM14A, TMEM171, TMEM201, TMPO, TMSB15A, TMSB15B, TOP2A, TPX2, TRAIP, TRIM59, TRIM6, TRIP13, TTK, TTLL12, TUBA3D, TUBA4A, TUBB4A, TUBD1, TYMS, UBASH3B, UBE2T, UBR7, UHRF1, UNG, VASH2, VASN, VCAN, VRK1, VSNL1, WDHD1, WEE1, WNT10B, ZCCHC12, ZGRF1, ZNF618, ZNF620, ZNF681, ZNF85, ZWINT
